Gene lists read by software from the paper's tables and supplementary files (Rummagene). Names were converted to human gene symbols, whatever the organism studied; row order is not kept.

Genes (18): PTPRC GATA2 GATA4 TBXT LMO2 PECAM1 CXCR4 NANOG GATA1 RUNX1 TEK SOX2 ANGPT1 ANGPT2 HOXB4 ETV6 CD34 TAL1
Column: NIHMS419138-supplement-1.pdf-1-Gene
Caption: Activin-A, was highly efficient in driving hPSCs to a mesodermal fate (Fig. 1a and **Supplementary Fig. 1**)

Genes (21): MEOX1 ACTA2 CDH5 GAPDH ETV2 PAX1 CNN1 PROM1 GBX2 ENG VWF OLIG3 TCF15 ISL1 TAGLN MYH11 MESP1 TUBB3 TBX6 CALD1 NKX2-5
Column: NIHMS419138-supplement-1.pdf-2-FOXA1
Caption: Activin-A, was highly efficient in driving hPSCs to a mesodermal fate (Fig. 1a and **Supplementary Fig. 1**)

Genes (14): FLT4 CXCR4 EPHB4 CSPG4 CD36 NRP1 DES PROX1 UNC5B NRP2 VCL BMX JAG1 EPHB2
Column: NIHMS419138-supplement-1.pdf-3-ALK1
Caption: Activin-A, was highly efficient in driving hPSCs to a mesodermal fate (Fig. 1a and **Supplementary Fig. 1**)

Genes (14): ACTA2 HOXB4 TEK CALD1 ENG CDH5 ANGPT2 VWF CD34 TAGLN KDR PECAM1 MYH11 ANGPT1
Column: NIHMS419138-supplement-2.xlsx-Figure-1i-Gene_name

Genes (14): TAL1 ETV2 ETV6 ANGPT1 PROM1 ANGPT2 HOXB4 KDR TBXT CXCR4 TEK RUNX1 GATA1 GATA2
Column: NIHMS419138-supplement-2.xlsx-Figure-2d-Unnamed_0; NIHMS419138-supplement-2.xlsx-Figure-2d-Unnamed_4; NIHMS419138-supplement-2.xlsx-Figure-2d-Unnamed_8; NIHMS419138-supplement-2.xlsx-Figure-2d-Unnamed_12; NIHMS419138-supplement-2.xlsx-Figure-2d-Unnamed_16

Genes (9): CDH5 PECAM1 CD34 FOXA1 ENG CNN1 PTPRC ACTA2 VWF
Column: NIHMS419138-supplement-2.xlsx-Fihure-2e-Unnamed_0; NIHMS419138-supplement-2.xlsx-Fihure-2e-Unnamed_4; NIHMS419138-supplement-2.xlsx-Fihure-2e-Unnamed_8; NIHMS419138-supplement-2.xlsx-Figure-3e-Unnamed_0; NIHMS419138-supplement-2.xlsx-Figure-3e-Unnamed_4; and 2 more

Genes (12): BMX EPHB2 NRP2 NRP1 CDH5 EPHB4 JAG1 PROX1 FLT4 UNC5B VWF CXCR4
Column: NIHMS419138-supplement-2.xlsx-Figure-3g-Unnamed_0; NIHMS419138-supplement-2.xlsx-Figure-3g-Unnamed_4; NIHMS419138-supplement-2.xlsx-Figure-3g-Unnamed_8

Paper: PMC3531579
